Paper: PMC1175965
Gene lists read by software from the paper's tables and supplementary files (Rummagene). Names were converted to human gene symbols, whatever the organism studied; row order is not kept.

Column: gb-2005-6-6-223.nxml--Unnamed_0; gb-2005-6-6-223.nxml--Protein
Caption: linked, as are the genes for PD-L1 and PD-L2, whereas the genes for ICOS-L, B7-H**3**  Accession numbers for the amino-acid sequences of B7-family proteins from selected speciesB7.1B7.2ICOS-LPD-L1PD-L2B7-H3B7-H4
Genes (7): CD274, CD276, CD80, CD86, ICOSLG, PDCD1LG2, VTCN1
